Paper: PMC11460318
Source: Rummagene, which extracts columns of genes from supplementary tables. Genes are given as human symbols even where the study used another organism, and not in the table's order.

Column: v1.xml-Table_3-Gene
Genes (15): BHMT, CBS, DNMT1, SHMT1, COMT, FOLR2, DNMT3B, AS3MT, MTHFD1, DNMT3A, TYMS, SLC19A1, MTRR, MTR, MTHFR
